Gene lists read by software from the paper's tables and supplementary files (Rummagene). Names were converted to human gene symbols, whatever the organism studied; row order is not kept.

Genes (5): APP, NANOGP8, SCN10A, SCN11A, SCN8A
Column: nutrients-16-01390.nxml-Table_1-Sample

Paper: PMC11085670
